Gene lists read by software from the paper's tables and supplementary files (Rummagene). Names were converted to human gene symbols, whatever the organism studied; row order is not kept.

Genes (38): PTEN, IL18, BCL2, HMGB1, IL1B, ABCG1, CREB1, IL17A, NOTCH1, IL22, IL1A, SOCS3, TNFRSF1B, RHOA, CYBB, STAT6, IL21, IL6, CCN1, IL4, NLRP3, IL13, IL3, IL10, SOD1, IL7, SMAD3, IL2, MTOR, IL5, VEGFA, APOE, CREBBP, STAT3, TNF, IL25, TRPV4, IL15
Column: mmc3.xls-Patil_et_al_Upstream_regulators-Unnamed_0
Caption: with the cutoff of 1.5 for downstream and upstream canonical pathways (See also Figures **S2**)  Data S2. Upstream regulators, related to Figures 4 and S3

Paper: PMC7921603
